Source: Rummagene, which extracts columns of genes from supplementary tables. Genes are given as human symbols even where the study used another organism, and not in the table's order.

Genes (8): C9 C12orf57 C3 C5 C2 C6 C7 C4A
Column: plants-12-01338.nxml--Unnamed_0
Caption: preliminary screening for metal tolerance, according to previous results for each metal’s toxicity [28] (**Table 1**)  Endophyte growth test with heavy metals (Cu, Zn, Pb) under two extreme concentrations for each elementStrainC1C2C3C4C5C6C7C8C9C10

Paper: PMC10053625
